Paper: PMC10036554 (part 7 of 7)
Source: Rummagene, which extracts columns of genes from supplementary tables. Genes are given as human symbols even where the study used another organism, and not in the table's order.

Column: 41467_2023_37353_MOESM10_ESM.xlsx-Sheet1-Unnamed_163
Caption: used for each cell class at each classification layer are provided in Supplementary Data **7**  Supplementary Dataset 7
Genes (69): QKI, CWC27, FGF2, STAU1, SLC35B1, NUBP1, TCF4, GAS7, TP53I13, PGLS, FUT8, NR4A2, REPIN1, CDH5, ACLY, ABHD2, TM7SF2, UACA, MRPS33, EMC6, GRK6, DGUOK, IMPA2, TGFB1I1, KPNB1, AP1S2, USP8, PMP22, H2AC20, NPAS3, QSER1, ID3, PRKCB, SLC25A33, BIRC5, GABARAP, RPAIN, MALL, SLC9D1, NLRP1, EMC9, ITGA3, DIDO1, MALT1, SHD, CCDC69, SYNE2, AP1M2, MRPL27, DLGAP5, HYOU1, SHB, RNF43, CENPU, NUSAP1, EPHX1, VMP1, ESD, SPECC1, SEC11C, EMILIN2, SLC30A1, GYPC, ARMCX6, RRP15, TK1, KDELR2, ALCAM, LAMP5

Column: 41467_2023_37353_MOESM10_ESM.xlsx-Sheet1-Unnamed_164
Caption: used for each cell class at each classification layer are provided in Supplementary Data **7**  Supplementary Dataset 7
Genes (67): LAMP2, SPRING1, BIRC5, LGALS9, CHID1, FOXP1, SLC35F2, XAF1, SMAGP, DSG2, TFPI2, MAGEH1, DNAJB1, KDM1A, RNASEK, PTPRS, RRBP1, ULK1, IFI30, YIF1A, MEA1, TACO1, CXCL16, GPHN, RMDN3, SLC1A5, PLOD2, PFDN4, CDC42SE2, NSD1, EPB41L2, RAB31, CLDN1, CBX1, AIDA, DUT, BROX, MRPL12, DUSP1, HSPA2, PPP1R35, ERBB3, TMEM204, MMP2, RECQL4, CKAP5, CORO1A, AFG3L2, DIPK2B, CD300E, POLR2I, USP33, PTPRF, PPAT, CCDC43, IFNAR2, LMAN1, RCOR1, SMYD2, HSPA1A, DHFR, FNTA, SSH2, COPRS, LRRC59, PMP22, WSB2

Column: 41467_2023_37353_MOESM10_ESM.xlsx-Sheet1-Unnamed_165
Caption: used for each cell class at each classification layer are provided in Supplementary Data **7**  Supplementary Dataset 7
Genes (65): CDC42BPB, SH3GL1, ZNF444, NHERF2, KRT15, CALCOCO2, ISCA2, UBE2Z, ABRACL, ARRDC1, PXDN, HSBP1L1, NME1, MFAP4, C9orf40, HOOK3, PARP1, APC, HYOU1, GRB2, COPRS, TGIF1, SMC2, TMEM88, PLEKHH1, TYMS, LCN2, DCAF6, SAPCD2, NRIP1, FUT8, ANGPTL4, PELP1, ABL2, CDKN2D, EPN2, THOC3, IFI27L2, MRPL12, NRP2, GRK6, FUS, MARCKS, RASSF2, AKAP17A, ASGR1, MYBL2, SLC25A39, SPINT2, ZNF22, ITM2A, CDH11, NADK, FECH, SEZ6L2, ADAP2, VCF1, RERE, PDCD5, CCL26, NT5C, ST3GAL4, SNF8, LAMP5, ADRM1

Column: 41467_2023_37353_MOESM10_ESM.xlsx-Sheet1-Unnamed_166
Caption: used for each cell class at each classification layer are provided in Supplementary Data **7**  Supplementary Dataset 7
Genes (67): MCOLN1, CTNNA1, MAGEA3, CRISPLD2, UTP14A, AAK1, TIMP2, FAM162A, UBE2D4, EMP2, NRXN3, DHRS7, ZNF511, GPHN, FADD, COL12A1, FERMT1, TUSC3, HERPUD1, CD93, ZNF217, ITGB4, UBE2E3, ARHGEF15, DLG5, SKA2, MAP3K3, ASIP, CBX1, GSTM3, PYCR1, SLIRP, PUS1, TEAD1, UTP18, CPPED1, GAS7, ADA, COPS2, CCL2, COTL1, WSB1, CTSA, CCN1, KCNK6, EMC9, SNRPD1, SMURF2, ALDH1A3, BCAP31, STK17A, ALDH3A2, FOXP1, E2F1, PHB1, TYMS, FAT1, NIBAN3, MKRN1, MRPL36, MSRB1, BICD1, SUZ12, TIMM13, SLC2A1, DLGAP5, RBM47

Column: 41467_2023_37353_MOESM10_ESM.xlsx-Sheet1-Unnamed_167
Caption: used for each cell class at each classification layer are provided in Supplementary Data **7**  Supplementary Dataset 7
Genes (69): LRRC59, CLIC4, GPR87, STRADB, MATR3, CLTC, OSTC, HCK, GK, PPP1R14B, SERPINF1, POLD2, TXNL4A, PEG10, EMILIN2, SNX5, VASP, ERBIN, ISOC2, HAGH, TUBB6, ATAD5, ARMCX6, PLEKHH1, CYREN, RAD51C, TK1, SULF2, IL3RA, DUS1L, SSH2, EDNRB, CDK11A, BRCA2, EXOSC7, SDC4, BPTF, NAMPT, LMO7, EXTL2, WSB1, SMIM3, ASPHD1, RPP25, FUBP1, USB1, FOXA1, DCAF6, SNF8, CDH5, GINS2, TMEM98, CCL18, GALNT10, GLIPR1, CXADR, DESI1, ITPK1, CLMN, SPHK1, NKAP, MAP2K1, LAMP1, AURKA, USF2, MRPL4, SLA2, FGF2, IRF8

Column: 41467_2023_37353_MOESM10_ESM.xlsx-Sheet1-Unnamed_168
Caption: used for each cell class at each classification layer are provided in Supplementary Data **7**  Supplementary Dataset 7
Genes (68): ECE1, MALSU1, TRABD, SAMHD1, REEP4, RAB31, PMP22, TAOK3, CORO1C, BIRC5, FECH, E2F1, MRPS26, FAM120AOS, STARD3NL, GSR, ITGAV, FCGRT, NRXN3, NCOA3, TSPAN7, KLF3, PPIF, GLTP, CKAP5, IFI27L1, BEX2, CALCOCO2, NIPA2, PLXDC1, CYB561, CPSF2, TK1, TMEM88, MYBL2, PALLD, IMPA2, STUB1, SNRPD1, SRSF6, GPR137, ACAP1, RAMP2, CD300E, PHB1, DDIT4, CCL3, NME1, PICALM, MRGBP, TRNP1, CD55, GSTZ1, CKB, IGFLR1, CDC42EP3, ADAM12, CCT2, PTGR1, PMEPA1, LPCAT2, LARP6, RDX, AP1M2, TIMP3, ATAD3B, UACA, DLG5

Column: 41467_2023_37353_MOESM10_ESM.xlsx-Sheet1-Unnamed_169
Caption: used for each cell class at each classification layer are provided in Supplementary Data **7**  Supplementary Dataset 7
Genes (67): ANKH, SLC39A7, FHL1, LRRC59, SCD, ADA, TRNP1, PDHA1, PNRC1, GSR, VPS72, CKAP5, NHERF1, BIRC5, COL1A1, ABI3, ERGIC1, PDIA4, TIMM22, RTL8C, SDSL, MSN, MRPL12, SPINT2, IRS2, SNRPD1, UNC13D, MKKS, GAR1, B3GALT6, CTSZ, TRAF4, ZDHHC6, CLMN, SMARCD2, DBF4, TJP1, FADD, GAS7, RAD18, ACSL4, NAPG, RASSF2, PTPMT1, CDC34, IGFBP4, SLC39A1, ITGA3, TMEM205, CCL4, FAM241A, TRIP11, CDC42SE2, MAN1A2, TXNL4A, CD33, ANKS6, CEP57, RASD1, ATP6AP1, FASN, MTCH2, ADISSP, AIDA, MAP3K3, VAMP2, MAFB

Column: 41467_2023_37353_MOESM10_ESM.xlsx-Sheet1-Unnamed_170
Caption: used for each cell class at each classification layer are provided in Supplementary Data **7**  Supplementary Dataset 7
Genes (64): BID, CMIP, SERPINB9, CHAF1A, EVI2B, CEBPB, ZNHIT6, CCL4L2, MRPL12, SNRPD1, TJP2, KIF23, NHERF1, PTS, OLA1, TSPAN5, NSUN2, ZDHHC4, ADISSP, CD93, PBRM1, C1orf35, RAMP2, AGFG1, CCN2, CENPK, SACS, PHF14, CENPV, TGIF1, INSIG1, GUF1, VGLL4, RBP1, NUDT14, DSG2, BPTF, AAMDC, SMARCD2, ARID3A, APEH, TP53, LRBA, LARP6, USP9X, NEK6, PMEPA1, MKKS, POMGNT2, NIPA2, SPIB, ORMDL2, ANLN, CEP78, MFAP4, ICAM2, SCPEP1, P4HA1, SEPTIN7, OTUD7A, GIPC1, FAM167B, FIBP, NME1

Column: 41467_2023_37353_MOESM10_ESM.xlsx-Sheet1-Unnamed_171
Caption: used for each cell class at each classification layer are provided in Supplementary Data **7**  Supplementary Dataset 7
Genes (66): NFATC3, RAD1, CENPV, LOX, KRTCAP3, HLA-DQB1, CRABP2, RCC1, TMEM98, GAS7, KAT6B, CDK12, CYB5A, STC2, CDCP1, DSG2, TAF9, PYCR2, VEZF1, HCK, SECTM1, CD151, SRP54, FAM3A, GRN, PURB, NNMT, SOCS3, PCBP4, CCT8, PLEKHA5, PELP1, MKKS, SNRNP25, MRC2, MTHFD1L, SCML1, MMRN2, YWHAH, MIMS2, TYMS, LAMB1, CTSZ, TGFBR3L, TLE1, P2RX1, CD300E, SMARCA4, HAGHL, IPO5, ADD3, ICAM2, CPSF2, LILRA4, FRMD5, IKZF3, NR2F6, DESI1, NT5C3A, CLDN1, GNG7, FKBP10, STRN3, MRGBP, LLGL2, BIRC5

Column: 41467_2023_37353_MOESM10_ESM.xlsx-Sheet1-Unnamed_172
Caption: used for each cell class at each classification layer are provided in Supplementary Data **7**  Supplementary Dataset 7
Genes (65): NUDT5, TUBB6, AP1M2, UQCC2, PLXDC1, ZNF638, CTSF, CHAF1A, NOP56, CPNE2, MINDY2, H2AC20, METTL21A, MRPL12, IDH3A, BRI3BP, TIMP2, SAMHD1, PRADC1, EGLN1, CD151, ID1, CCR7, MYO1B, EPB41L2, SEC14L1, SIPA1L1, VGLL4, VAMP8, LAIR1, GLDN, PCBD2, LSM4, CFD, MGAT4A, B3GALT6, SHMT2, TXNL4A, TCF12, SNRPD1, CEP57, ABCA8, LMNA, ILF2, RDH11, CLIC4, NHERF1, HOXC6, PTPRM, LGALS2, SERPINB1, SMCHD1, ADRM1, SHD, VCAN, CALD1, CCNB1, TSN, COMMD9, TCEAL3, PDLIM1, NRN1, CCDC6, MGAT2, NT5DC2

Column: 41467_2023_37353_MOESM10_ESM.xlsx-Sheet1-Unnamed_173
Caption: used for each cell class at each classification layer are provided in Supplementary Data **7**  Supplementary Dataset 7
Genes (65): SNRPD1, SLC35F2, CTNNAL1, PARVG, PTPRS, TIMM13, TCF12, IGFBP4, TXNL4A, SH3GL3, FEZ2, ZMYND8, ZDHHC24, SOCS3, TTC17, ADISSP, LMO7, NOL8, SECTM1, EMILIN2, FAM111A, CITED2, COQ5, HSPA14, MAFB, MIDN, LGALS3BP, ZNF768, ELOVL5, MAPK9, POLR1F, DCXR, GTF3C6, BCL2L1, SGCB, CSTF3, TYMS, CTBP1, TIPE2, LILRB4, CKAP2, TMIGD2, NEU1, STOM, CDCA7L, PBRM1, IVD, NR2F6, MRPL28, FERMT1, DDAH2, ESAM, CCNE1, LUC7L3, NDFIP2, SSNA1, ICA1, KLHDC3, AGRN, ABHD14A, RER1, TCF4, ZFPL1, BTBD7, ABCA6

Column: 41467_2023_37353_MOESM10_ESM.xlsx-Sheet1-Unnamed_174
Caption: used for each cell class at each classification layer are provided in Supplementary Data **7**  Supplementary Dataset 7
Genes (65): URI1, LRRC8A, IL6ST, NIBAN3, MRPL14, SMPD2, TXNL4A, GADD45B, SLC30A7, CHAMP1, SH3GLB2, TAGLN, TUBB6, PTPRM, FNBP1L, REEP4, SNX9, THBD, TPX2, TRAF4, CDC42EP1, CDK2AP2, CHAF1A, VPS26B, PDE8A, ALDH2, DUS1L, SMCHD1, SRGAP1, TPMT, C1orf56, FOXP1, HTATIP2, NONO, FKBP10, TXNDC17, RIOK3, DDA1, A1BG, CEBPB, EFNB2, MFSD12, SNAPC1, SH3GL3, AATF, LIMD2, SLK, ACVRL1, VGLL4, IVD, VWA1, PLIN3, PPP1R7, MKKS, ETS2, GAA, RNF115, SOCS3, FERMT1, ZC3H7A, KCNMA1, STXBP2, CAMK2N1, MRPS26, HMGXB3

Column: 41467_2023_37353_MOESM10_ESM.xlsx-Sheet1-Unnamed_175
Caption: used for each cell class at each classification layer are provided in Supplementary Data **7**  Supplementary Dataset 7
Genes (62): PCSK6, TPX2, SYNGR1, GRN, HMBS, PTPRS, CAPN1, ATP2B1, CMTM4, LIMD2, TIMP2, GIMAP4, MAGEA3, EMILIN2, NADK, COL1A1, NFAT5, BCAT1, SPARC, PDCD5, DERL3, CHCHD1, TCF4, MBD2, ANTXR2, LBR, HOMER3, CDK12, SLC2A4RG, AZIN1, EGR1, MPRIP, MKKS, CDK1, CCDC167, TEAD1, ADCY4, FASN, HMG20B, CD79B, HMGN3, CTSZ, PDE8A, CD93, SNRPD1, ERGIC1, BASP1, USF2, PCID2, MYBBP1A, DHX30, BCCIP, SLC16A3, DAPK3, SPHK1, MINDY2, EFHD2, PRAM1, AP1S2, ZNF503, ADISSP, ERRFI1

Column: 41467_2023_37353_MOESM10_ESM.xlsx-Sheet1-Unnamed_176
Caption: used for each cell class at each classification layer are provided in Supplementary Data **7**  Supplementary Dataset 7
Genes (60): MAP2K2, ACP6, LGALS3BP, SNX7, CDC42SE2, CFD, TSHZ2, ISOC2, RAB31, MYO1F, CCDC86, CHD9, CSF2RB, PCSK6, CD320, TEX30, TANK, MRC2, SFT2D1, MXRA7, CHD1L, NRAS, ID2, PIGC, PLVAP, AHCY, HK1, SLC5A11, MRPL49, CPSF2, TMA16, TGFBR3L, SPINT2, F3, MRPS12, NUP153, CCDC57, LY6K, POLR1G, SNAPC5, LETM1, RASSF2, BPTF, TXNL4A, ANKRD28, CCDC43, NR4A1, DHRS7, BCL7A, GTF2H2, MKKS, RIOK3, ID1, DMKN, CHIC2, ABCC3, ECT2, FAM174C, CLEC7A, THBD

Column: 41467_2023_37353_MOESM10_ESM.xlsx-Sheet1-Unnamed_177
Caption: used for each cell class at each classification layer are provided in Supplementary Data **7**  Supplementary Dataset 7
Genes (61): RNF168, EXOSC7, ERCC1, NIBAN3, RRAS, DAPK3, ZNG1A, ABHD12, STXBP2, CYTH4, CNOT1, SETX, SMC6, MBD2, PSMA4, CD320, PYCR2, TCF4, SLAMF7, SLC5A11, FADS3, UQCR11, ID1, RAD18, C19orf38, COL6A2, B4GALT7, GGCT, PODXL2, ECT2, POGZ, ASRGL1, UBE2F, APMAP, UBL4A, MARCKSL1, TIMM8B, COL12A1, ELF3, TMEM183A, TIMP2, SPECC1, TMEM50B, GGH, CDK12, ADISSP, SMCHD1, TRIP11, TPX2, TM4SF18, FAM174C, TIMM13, HOXA10, TMEM147, FAM107B, BCL10, SIKE1, GATA3, MT3, CYB5A, CD93

Column: 41467_2023_37353_MOESM10_ESM.xlsx-Sheet1-Unnamed_178
Caption: used for each cell class at each classification layer are provided in Supplementary Data **7**  Supplementary Dataset 7
Genes (61): TXNL4A, ID1, POLR2I, MAFB, SLMAP, TSPAN5, UBE2T, MYCT1, MIMS1, MKKS, MT3, CPXM1, GABARAP, AKT1S1, TPX2, WWP1, LIMD2, ING1, SSR3, GADD45B, AHCY, DEXI, SPIB, AP1M2, TOX, GFER, SAR1B, RBBP8, PIN1, DLGAP5, PPP1R14A, RNF187, TMEM8B, GPR87, STK4, CD151, CCNY, ATF5, CYC1, SIRPB1, MYL12A, VWA1, METTL5, LGALS3BP, MT1M, IFI30, ACAA2, HSBP1L1, AP2A2, GRK6, BACH1, FXR2, FA2H, RELB, HAUS6, OFD1, PLEKHJ1, APP, PRAM1, CDK13, GTPBP4

Column: 41467_2023_37353_MOESM10_ESM.xlsx-Sheet1-Unnamed_179
Caption: used for each cell class at each classification layer are provided in Supplementary Data **7**  Supplementary Dataset 7
Genes (59): CCNK, MX1, UAP1, CTSA, CDC34, MYL12B, LRRC25, FABP4, FAM89B, DAB2, MAFB, BRI3BP, CCDC86, SULF2, WWOX, FAM241B, HOOK2, MKKS, COL4A2, PICALM, DDAH1, CHCHD3, USP9X, FA2H, MAGEA6, GIPC1, GBP2, KANK3, TLE4, DLG1, TGM2, ID1, MYO1F, LSM4, TNNT1, IL11, TBC1D4, MXRA7, ADAM9, ALKBH7, SPIB, RASSF2, TIMM13, CDK2AP2, ZNF32, TMEM97, DARS1, FXN, ICA1, CDK6, SPINT2, RAI14, ADRM1, TCF4, RBM10, PRNP, MYL9, LILRA4, NT5C

Column: 41467_2023_37353_MOESM10_ESM.xlsx-Sheet1-Unnamed_180
Caption: used for each cell class at each classification layer are provided in Supplementary Data **7**  Supplementary Dataset 7
Genes (58): C19orf38, PDCD5, NRG1, FAM89B, CD93, SYDE1, FUCA2, GPNMB, GGA2, SEC23A, WWOX, HOMER1, FASTKD4, ACOT9, PSIP1, PPT1, ZBTB7A, GAMT, NR2F6, PLTP, TAF11, TRIP12, TCP1, MYO1D, INSIG1, PTPN1, YRDC, MYL9, TSLIG1, ASRGL1, CCDC6, ICAM1, CLCN3, ID1, ADRM1, SAT2, FERMT2, CAPNS1, TAF9, EPN2, PHB1, SOX17, MX1, ESCO1, LYN, SLMAP, SYNGR2, LILRA4, TPX2, ATF5, YWHAB, TSHZ2, LILRB4, RRP1B, LSM4, PPP1R14A, TIMM13, ICA1

Column: 41467_2023_37353_MOESM10_ESM.xlsx-Sheet1-Unnamed_181
Caption: used for each cell class at each classification layer are provided in Supplementary Data **7**  Supplementary Dataset 7
Genes (59): PDZD8, TSPAN5, GADD45B, LRRC25, MED31, TMBIM1, BCL7C, CNP, SOCS3, GIPC1, CTSZ, SLC30A9, USP7, CMIP, TSHZ2, MAP2K2, LSM4, MAFB, POLR2E, A1BG, POLR2J, DVL1, WWTR1, TMEM147, STAU1, MARCHF2, RNF168, DNTTIP1, HCCS, PGP, MYO1D, PAG1, TIMM13, KANK3, MGLL, EVL, SLC39A4, KLF2, MDH2, CHCHD7, CLIP1, MLST8, GADD45GIP1, FXN, UBE2Q2, HADHA, TIMM17B, SULF2, CTSB, C19orf33, HMGXB3, HSPA1B, STK4, CEP78, ZC3H14, KXD1, LTBP3, DNAJB1, BLVRB

Column: 41467_2023_37353_MOESM10_ESM.xlsx-Sheet1-Unnamed_182
Caption: used for each cell class at each classification layer are provided in Supplementary Data **7**  Supplementary Dataset 7
Genes (55): PHB1, LDOC1, PTPN11, NTAN1, RBM22, ADH5, INSR, POU2F2, MRPS12, CLOCK, C15orf40, GIPC1, SLC2A4RG, LSM4, PLVAP, SYTL1, HSPG2, NRGN, DNAJC7, SACK1A, NMRAL1, EXOSC3, FGR, TSPAN15, USP9X, GADD45B, TYROBP, TSPYL1, PLTP, SEPTIN8, POLR2I, TIMM13, GCHFR, TRIM47, EPN2, LMO7, NUSAP1, DERL3, ORAI1, MAP2K2, ASL, NOTCH4, PDCD5, SERINC2, TIMM8A, IFIT2, MAGED2, CNP, GATD3, GOT2, PRAM1, OSBPL1A, RASSF4, CFD, ZBTB7A

Column: 41467_2023_37353_MOESM10_ESM.xlsx-Sheet1-Unnamed_183
Caption: used for each cell class at each classification layer are provided in Supplementary Data **7**  Supplementary Dataset 7
Genes (55): FXYD3, SYNGR2, SLC44A2, GNAQ, AGO3, ICAM3, PDLIM4, IMPDH1, APP, CEP78, TMEM256, BST2, SHISA4, STK24, DYNLT2B, ICAM1, C19orf33, DUSP4, GLOD4, PRC1, BLVRB, GAS6, IFI27L1, CRIP2, UQCR11, TMEM203, ATP6V0E2, RAB3IP, CSF2RB, NR2F6, TTC19, MATR3, ADRM1, PDCD5, OSBPL1A, TIMM50, REEP6, PLOD1, TMEM147, COMMD7, PLAUR, RABGAP1L, BCAS3, CCND1, MZT2A, RPAIN, TIMM13, PIN1, GADD45B, TMEM63A, NINJ1, SEPTIN8, RIOK3, PRAM1, LSM7

Column: 41467_2023_37353_MOESM10_ESM.xlsx-Sheet1-Unnamed_184
Caption: used for each cell class at each classification layer are provided in Supplementary Data **7**  Supplementary Dataset 7
Genes (54): PCBD2, DEAF1, SERINC2, CYB561, TACO1, LSR, BCAS3, ICAM3, MRPS12, CHCHD7, MRPS33, TSPAN1, BCAM, LSM4, NMB, EMC3, PKP3, POLR2I, FXYD3, ATAD5, ARL16, UACA, SPATA20, NFIC, SSPN, CCT6A, ATF3, SURF1, TLE5, TMEM203, PTMS, TMEM205, GLIPR1, GADD45B, TMEM109, FXN, PLVAP, VASP, E2F4, ACP5, VAPB, BNIP3L, TOMM40, STMN3, OCIAD2, COX7A1, CYTH4, ACAA2, ABCA8, CDKN2D, ZNF292, LAGE3, ERBIN, POU2F2

Column: 41467_2023_37353_MOESM10_ESM.xlsx-Sheet1-Unnamed_185
Caption: used for each cell class at each classification layer are provided in Supplementary Data **7**  Supplementary Dataset 7
Genes (54): FUBP1, CEP89, TPD52, DCAF11, FGFBP2, ASCC3, ABCA8, NDUFC1, EMC6, UBAC2, ARL4C, DCAF6, BCAM, FCER2, PRNP, AP2S1, PLAUR, DCP2, GIPC1, TANK, LSM1, MATR3, TUBB2A, NUDT22, COX7A1, KLHL18, TRIM44, CDKN2D, NAA10, KXD1, PDCD5, SLC16A3, C3, APP, MED8, TMEM147, CTNND1, LOXL2, MRPL36, OSBPL1A, COMMD9, FSTL1, MDN1, MRPS12, THEM4, AXL, TMEM97, NABP1, RITA1, DMKN, C1R, C19orf38, GMFG, LSR

Column: 41467_2023_37353_MOESM10_ESM.xlsx-Sheet1-Unnamed_186
Caption: used for each cell class at each classification layer are provided in Supplementary Data **7**  Supplementary Dataset 7
Genes (55): HDAC7, IFI27L1, IDH1, KRTCAP3, PIK3R1, FABP5, RAB22A, FAABTP, PPM1A, UACA, ZFP36, TMEM98, CHID1, TNNT1, SERTAD1, PRKACA, ASRGL1, MAP3K13, SCO1, PLD3, C5AR1, KLF2, TCF4, PDCD5, TTYH2, HOMER1, PTBP3, TOMM40, DMKN, CDK13, DNAJC7, ZNF768, CNST, REXO4, GANAB, CALD1, VKORC1L1, SYPL1, NR2F6, C19orf38, VASP, KIF1C, VAPB, THEMIS2, GGPS1, TIMM50, ATP1B1, THOC7, PLS3, FXYD1, TMEM147, RMDN3, EIF2AK4, B3GAT3, CHD7

Column: 41467_2023_37353_MOESM10_ESM.xlsx-Sheet1-Unnamed_187
Caption: used for each cell class at each classification layer are provided in Supplementary Data **7**  Supplementary Dataset 7
Genes (52): MRPL12, SMC2, CDH20, C6orf62, SMC1A, RAB3D, OLFML3, FXN, SPOP, BCAM, EXOC7, CDH1, LMTK1, PHACTR2, TRIAP1, CCNY, SMARCB1, UBQLN1, POLR2I, ARMC1, PLD3, NHP2, PCID2, LSM4, SSR3, SRPRA, BLVRB, ARPP19, NIBAN3, PRSS23, CEP170, ARHGEF1, C5AR1, PHLDB2, TEX264, SERTAD1, PCBD2, HSPB6, TOMM40, ADM, ZC3H14, SLC36A4, MSRB2, RXRA, FCGRT, SKAP2, TMEM147, UBE2S, ATP6AP1, GLRX5, SNRPD1, GALNT1

Column: 41467_2023_37353_MOESM10_ESM.xlsx-Sheet1-Unnamed_188
Caption: used for each cell class at each classification layer are provided in Supplementary Data **7**  Supplementary Dataset 7
Genes (55): CBS, POLR2I, SEC23A, PRKCB, SUCO, CUX1, PCNT, COX7A1, PLAUR, BCAM, CEP170, ITGB1BP1, JUND, ALYREF, APOE, TPD52, SNX24, POU2F2, G6PD, MRPS12, NECTIN1, PRKACA, PHLPP1, SPINT2, IGFBP6, EPS8, KDM2A, PDCD5, TSPAN5, NR4A2, FPR1, ATAD2, H1-2, MLF2, RGCC, MTREX, RITA1, AAK1, ROCK2, PBRM1, C12orf57, UBE2S, TMEM203, FCGRT, RAB8A, C19orf33, FOSB, PHPT1, ADISSP, KLHL23, ATAD3A, TNNT1, GJB3, CDH20, ISOC2

Column: 41467_2023_37353_MOESM10_ESM.xlsx-Sheet1-Unnamed_189
Caption: used for each cell class at each classification layer are provided in Supplementary Data **7**  Supplementary Dataset 7
Genes (53): BCL3, MRGBP, TRMT10C, APOE, HLA-DMB, ARL2, CSF2RB, NMRAL1, ACTN4, MAPK13, FXYD5, FOSB, ZFP36, PTBP3, HSPD1, HMGXB3, FPR1, AXL, TNFRSF12A, UGDH, MRPS12, SPINT2, PPM1A, LILRB3, RBM23, TRIP10, ATAD3B, SLAIN2, LMF2, SLC35B2, PHLPP1, FOXO3, CAPG, SAE1, RANBP1, PYCR2, RBM27, C19orf33, CNDP1, LRRC25, KXD1, MAP4K4, EHD2, NINJ1, EHD4, EPCAM, UBE2S, ISOC2, C12orf75, FXYD3, SNAPC2, TBXAS1, TRIM47

Column: 41467_2023_37353_MOESM10_ESM.xlsx-Sheet1-Unnamed_190
Caption: used for each cell class at each classification layer are provided in Supplementary Data **7**  Supplementary Dataset 7
Genes (54): FLNB, TMEM98, SNX27, COMMD9, TSTD1, FCGRT, POP7, WWP1, PXMP2, CRB3, LSR, ARHGAP35, RND3, MBP, MARCHF7, LILRB2, IQGAP2, LILRB3, STX10, MRPS12, COX16, MEF2C, TIMM50, POLR2F, SPOCK1, ARHGEF1, TOMM40, SMC6, PTPN1, NENF, C19orf33, HMGXB3, CNDP1, TUBGCP2, NECTIN1, LUC7L, USP24, CYB561D2, LTBP4, ELF3, ISOC2, CLEC11A, FYN, UBE2M, STRBP, IFI27, LGALS4, VAMP8, GNL3, APOC1, TACC1, GLUD1, CD22, RASIP1

Column: 41467_2023_37353_MOESM10_ESM.xlsx-Sheet1-Unnamed_191
Caption: used for each cell class at each classification layer are provided in Supplementary Data **7**  Supplementary Dataset 7
Genes (52): DBNL, MRPS12, PPP4R1, APOE, ST14, PPP1R35, CD2BP2, TMEM147, CCT3, ITPRID2, MYH10, RANBP1, SDF2L1, CHMP2A, LSM4, U2AF1, UBE2M, LILRB2, SUCO, POU2F2, NUP62, MBP, MPDU1, FOSB, RNF5, MED31, PAFAH1B3, CD36, AAK1, A1BG, GTF2H1, TRIAP1, UBL3, LILRA5, N4BP2, AXL, POLR2F, CLDN5, SEMA4A, NUCB1, NOP14, MYADM, CEP170, RPA2, TCOF1, BCAS1, ABCC3, ERGIC3, USP9X, AJUBA, RIOK3, BCL3

Column: 41467_2023_37353_MOESM10_ESM.xlsx-Sheet1-Unnamed_192
Caption: used for each cell class at each classification layer are provided in Supplementary Data **7**  Supplementary Dataset 7
Genes (52): SUDS3, RANBP1, SLC38A1, ST14, BMS1, DHRS7, POLR2I, FCGRT, RAB3IP, NR2F2, LENG8, TXLNA, RIF1, NCOR2, SGCB, PTMS, MAGED2, EPN2, IFT27, LILRA2, ERGIC3, EMC4, EXOC7, UBE2S, NEK6, FOSB, RAI14, MMP11, PHACTR3, NR4A1, COMT, TOMM40, PARP1, TCEAL3, LILRB3, MTRF1L, SDF2L1, BCAR1, C5AR1, CERS6, PAFAH1B3, RBM10, CD37, CRB3, BCAS1, IL2RG, VAPB, ITGA5, TIMP3, LILRA5, PRNP, BAG1

Column: 41467_2023_37353_MOESM10_ESM.xlsx-Sheet1-Unnamed_193
Caption: used for each cell class at each classification layer are provided in Supplementary Data **7**  Supplementary Dataset 7
Genes (49): LILRA5, GATD3, MAP4K4, CSK, IGFBP3, CBX4, PHACTR3, LRRC8A, CLDN5, TUBB4A, DHFR, MDFI, NQO2, MTHFD1L, CYB5R3, GGT5, RGMB, GNAQ, POLR2I, RBBP8, KNL1, MGST3, GGA2, LILRB1, NCF1, PPM1G, SDF2L1, SPIB, TOMM40, CCDC137, XBP1, LILRA2, NRIP1, SLC43A3, ISOC2, RDX, IPO7, MSRB3, ATP6V0C, SLC33A2, TIMP3, AFG3L2, GLRX, GADD45B, PTPN11, DVL1, BCL2L12, SPINT2, FCGRT

Column: 41467_2023_37353_MOESM10_ESM.xlsx-Sheet1-Unnamed_194
Caption: used for each cell class at each classification layer are provided in Supplementary Data **7**  Supplementary Dataset 7
Genes (50): ABHD2, RIMOC1, BCAS2, TIMM17B, VPREB3, FNBP1L, UBE2S, TIMP3, BNIP3, CLEC11A, EMC6, PLCB2, MDK, HTATIP2, FIBP, SMIM29, TCHP, SELL, FDFT1, LTAP1, TUBB4A, JAM2, SNRPC, HIPK2, CTSH, IL17RA, MRPS12, TCN2, LILRA1, IL4I1, NF2, SEC11C, MAP4K5, TTC3, RANBP1, POLR2F, BCL2L1, RAC3, RNF130, UBE2E3, DHX15, KIF2A, HAUS6, ZNF536, GNPNAT1, TRIM7, LENG8, COASY, ROGDI, SEPTIN1

Column: 41467_2023_37353_MOESM10_ESM.xlsx-Sheet1-Unnamed_195
Caption: used for each cell class at each classification layer are provided in Supplementary Data **7**  Supplementary Dataset 7
Genes (52): ZNF580, ASPH, AK4, LILRB1, SOX10, TACC1, SMC1A, MARCKSL1, CCT3, PNPT1, LGALS2, TRIM22, COA4, YWHAH, NCAPD3, TMEM134, CTNNBIP1, LILRA2, ARFGEF1, UBE2S, CEBPG, CDC42EP1, DUSP5, CYB5R3, IL7R, ISOC2, C6orf132, MRPS15, NUAK1, APP, ZRANB2, BID, RRAS2, DEAF1, SDR39U1, PUS1, KIF23, MAG, UBL3, TNIK, TIMP3, PAFAH1B3, MYADM, ZNF536, C1orf52, RAC2, TSPAN3, PRPF4, FPR3, GADD45B, GNPNAT1, BZW2

Column: 41467_2023_37353_MOESM10_ESM.xlsx-Sheet1-Unnamed_196
Caption: used for each cell class at each classification layer are provided in Supplementary Data **7**  Supplementary Dataset 7
Genes (51): SUZ12, ARID5B, DAB2, CREB3, IL17RA, NDUFB6, GTF2H1, RANBP1, CRB3, ITGA5, ISOC2, ITPR2, ZNF32, LASP1, PDAP1, FBLN1, SBDS, RBPJ, DDX17, CLDN3, MMP11, PARP1, APOBEC3A, MFNG, APLP1, TOMM22, MAD1L1, EMB, LMNB2, KEAP1, CHCHD7, YES1, CYBB, TSPAN1, ROGDI, POLR2F, LGALS2, MYC, UBE2M, NIPBL, TOMM40, LAIR1, TASOR2, PIGX, DSE, LILRA1, MAG, CHCHD5, CYYR1, FKBP2, NOL8

Column: 41467_2023_37353_MOESM10_ESM.xlsx-Sheet1-Unnamed_197
Caption: used for each cell class at each classification layer are provided in Supplementary Data **7**  Supplementary Dataset 7
Genes (52): FGFR1, TXNDC17, FANCI, TYMP, APBB1IP, ECI1, SDF2L1, ADM, JAM2, SLC36A4, SLC10A3, LILRB1, POLR2J3, MS4A6A, MXD4, PLIN2, PRDX4, NAAA, LILRB4, APP, COPB1, CTSH, PXMP2, APOBEC3A, TRIP11, ALYREF, ADAMTS1, ACTN4, MTIF3, TSPAN3, ABRACL, TNRC6B, PXN, MPC2, APLP1, LSM10, PPP1R14A, TOMM22, SLC25A24, AP1S2, RANBP1, GGT5, YBX3, LGALS2, UBE2S, ZNF32, CMTM8, POLR3H, CLDN3, DYNC1I2, MNAT1, PACSIN2

Column: 41467_2023_37353_MOESM10_ESM.xlsx-Sheet1-Unnamed_198
Caption: used for each cell class at each classification layer are provided in Supplementary Data **7**  Supplementary Dataset 7
Genes (50): ASH1L, ST13, MRPL23, PXMP2, LYN, BACH1, CDC42BPB, HMBS, IL17RA, SDSL, C12orf75, APOBEC3A, ERG, COMT, MANF, ARPC5L, BACE2, FBP1, ASRGL1, PLXNB2, TCEAL3, ITGB1BP1, ADM, U2AF1, NCAM2, COL6A1, RNF10, MATR3, POLR2F, TIMP3, YDJC, PPP1R2, SKIL, PPP1R14A, CLDN4, GRK6, RAB31, GNAQ, LTB, CYYR1, TMEM98, PDLIM4, AAK1, DDAH1, COL18A1, ISOC2, YPEL3, RYBP, ACP1, ESD

Column: 41467_2023_37353_MOESM10_ESM.xlsx-Sheet1-Unnamed_199
Caption: used for each cell class at each classification layer are provided in Supplementary Data **7**  Supplementary Dataset 7
Genes (50): POLR2F, TOMM40, CCN2, PYCARD, RTN3, ATP6AP2, PDLIM5, FOSB, NDUFS8, COL4A2, PDXK, ORAI1, NCAM2, YWHAH, RPIA, EIF4A3, ARPC5L, ETS2, NRBP1, VAMP5, FERMT1, TOMM22, IFNGR2, CAPG, KIF23, ERRFI1, LAMP1, UBE2F, ADAMTS1, TYMP, TSPAN13, APOBEC3A, ABCC3, DPP7, COL6A3, TNFRSF13C, CDKN1A, APP, UBE2M, FBLN1, TBL1XR1, TSPAN5, COL6A1, MARCHF6, MAN2A1, MATR3, TNRC6B, TGFBR3L, MRPL51, U2AF1

Column: 41467_2023_37353_MOESM10_ESM.xlsx-Sheet1-Unnamed_200
Caption: used for each cell class at each classification layer are provided in Supplementary Data **7**  Supplementary Dataset 7
Genes (48): COL1A1, KCNMA1, OLIG1, PEF1, CDK5RAP2, COL1A2, ERG, HMOX1, ERRFI1, SON, EP300, BCAR3, S100B, U2AF1, CSRNP1, HDLBP, RHOD, ALKBH7, TRIM16, KRTCAP3, LAD1, RAB13, COL6A2, FLNB, SLC38A1, COL6A1, YPEL5, SNX9, SEPTIN9, IGFBP2, ATAD2, POLR3H, BACH1, ITGB2, RNF213, CLDN4, FKBP2, MCM4, TUBB2A, ATOX1, PDXK, ZNF281, COL18A1, SLC16A3, CD68, NUDT1, PTTG1IP, SPTBN1

Column: 41467_2023_37353_MOESM10_ESM.xlsx-Sheet1-Unnamed_201
Caption: used for each cell class at each classification layer are provided in Supplementary Data **7**  Supplementary Dataset 7
Genes (18): PKP3, PHACTR1, OSBPL1A, ETS2, BACH1, RHEB, OXCT1, CNPY2, IFNGR2, NR2F2, HSPB1, CBFB, S100B, GAS6, COL6A2, FCGRT, TFRC, TUT4

Column: 41467_2023_37353_MOESM10_ESM.xlsx-Sheet1-Unnamed_202
Caption: used for each cell class at each classification layer are provided in Supplementary Data **7**  Supplementary Dataset 7
Genes (6): SETD5, CYC1, GOSR1, RPP25, F3, TSTD1
